Source: Rummagene, which extracts columns of genes from supplementary tables. Genes are given as human symbols even where the study used another organism, and not in the table's order.

Genes (153): AKAP9, ALK, ARHGEF10L, ARHGEF12, ARID1A, ASPSCR1, ASXL1, ATIC, ATR, ATRX, AXIN2, BARD1, BCL10, BCL6, BCR, BIRC6, BMPR1A, BRAF, BRCA1, BRIP1, BUB1B, CASP3, CASP9, CBL, CCDC6, CCND3, CDH1, CDH11, CDH17, CDKN1A, CDKN1B, CDX2, CEBPA, CEP89, CLIP1, CLTCL1, COL3A1, CREBBP, CRNKL1, CRTC1, CRTC3, DGCR8, DNM2, EGFR, ELL, ELN, EML4, EPHA7, ERBB2, ERBB3, ERCC5, EXT1, FANCA, FANCD2, FAT1, FBLN2, FGFR2, FGFR4, FLNA, FNBP1, FOXA1, GMPS, GOLGA5, HIF1A, HIP1, HSP90AA1, KAT6A, KDM5A, KDM6A, KIAA1549, KMT2C, KMT2D, LATS2, LCP1, MACC1, MAML2, MAP3K1, MEN1, MLF1, MLH1, MRTFA, MSH2, MSH6, MUC16, MUTYH, MYC, MYCL, MYH9, MYO5A, N4BP2, NACA, NBN, NCOR2, NFKBIE, NIN, NOTCH1, NSD1, NT5C2, NUMA1, NUP214, PALB2, PATZ1, PBX1, PCM1, PDE4DIP, PER1, PIK3R1, PLCG1, PML, PMS2, POLD1, POLE, POLQ, POT1, PPFIBP1, PPP2R1A, PRCC, PTCH1, PTEN, PTPN13, RANBP2, RBM15, RECQL4, RET, RFWD3, RNF213, RNF43, RPL5, S100A7, SDC4, SEPTIN9, SETD2, SF3B1, SH2B3, SPEN, TCF3, TCF7L2, TENT5C, TET2, TFRC, TLX3, TMPRSS2, TNC, TP53, TPR, TRIM33, TRIP11, USP8, WNK2, WRN, WWTR1, XPC, ZNF331
Column: 13402_2022_758_MOESM3_ESM.xlsx-merged-Gene_name
Caption: using the COSMIC database [30] (https://cancer.sanger.ac.uk/cosmic). All extracted mutations are listed in Supplementary Table **S2**  Supplementary file3 (XLSX 81 KB)

Genes (817): A2M, AADAC, AARD, ABCA6, ABCA9, ABCB1, ABCC12, ABCC9, ABI3BP, ACADL, ACKR1, ACSM2A, ACTA2, ACTBL2, ACTL8, ACTN2, ADAD2, ADAM19, ADAM23, ADAMTS1, ADAMTSL3, ADAMTSL4, ADARB2, ADCY1, ADD2, ADGRF1, ADGRL3, ADH7, AFF2, AGR3, AGXT, AIPL1, AJAP1, AK5, AKR1B1, ALDH2, ALX4, AMPH, ANGPTL7, ANK2, ANKRD30A, ANKRD30B, ANKRD33, ANKRD65, ANO2, ANP32E, ANXA8, ANXA8L1, AOC1, AOX1, APLP1, APOBEC3B, APOE, AQP4, AQP9, AR, ARHGAP22, ARL10, ARMCX2, ARNT2, ARSF, ASB4, ASTN1, ASXL3, ATP2B2, ATP2B4, ATRNL1, AWAT2, AXL, B3GALT1, B3GNT6, B4GALNT4, BASP1, BBOX1, BCL11B, BEST3, BEX5, BICC1, BIN2, BMP2, BMP3, BMP5, BNC1, BOC, BPI, BPIFB2, BPIFB6, BRD2, BRINP3, C10orf67, C11orf87, C1QL1, C1QL2, C1QL4, C1QTNF1, C1QTNF2, C1R, C1S, C2orf66, C3, C3orf70, C5orf46, C8orf48, CA2, CABCOCO1, CACNA1E, CACNB4, CADM2, CADM3, CALD1, CAMK2B, CAPN6, CAPN8, CAPNS2, CARD18, CAV1, CAVIN1, CAVIN3, CAVIN4, CBFA2T3, CBLN2, CBR1, CCBE1, CCDC152, CCDC158, CCDC184, CCDC3, CCDC8, CCL2, CCND2, CD1D, CD22, CD34, CD36, CD40, CD70, CD79B, CD86, CDH11, CDH13, CDH16, CDHR1, CDKL2, CEACAM5, CELF2, CERKL, CES4A, CFAP161, CFTR, CGB7, CHI3L1, CHIC1, CHL1, CHODL, CHRNA9, CHST1, CHST10, CHST2, CLCA2, CLDN10, CLDN2, CLDN6, CLEC2B, CLEC4F, CLMP, CLXN, CNTNAP3, CNTNAP3B, CNTNAP5, COCH, COL11A1, COL12A1, COL17A1, COL1A2, COL22A1, COL23A1, COL4A1, COL4A3, COL4A4, COL4A5, COL4A6, COL5A1, COL5A3, COL6A1, COL6A2, COL7A1, COL8A1, COLEC11, CORO2B, COX7B2, CPA4, CRISP2, CRISP3, CRISPLD1, CRNN, CRYAB, CSMD3, CSPG4, CTRB2, CTTNBP2, CUX2, CX3CR1, CXCL11, CXCL14, CXCL2, CYBB, CYBRD1, CYFIP2, CYP24A1, CYP2E1, CYP2S1, CYRIA, CYS1, CYYR1, DACH2, DAPL1, DCD, DDIT4L, DHRS9, DIRAS1, DKK3, DLC1, DLX1, DLX5, DLX6, DMD, DMRTA2, DNAI1, DNER, DOCK10, DOCK2, DPP4, DPYSL5, DSC3, DSG1, DSG3, DTNA, EBI3, ECRG4, EDA, EDA2R, EFEMP1, EGFL6, ELAPOR2, ELN, ELOVL4, EMILIN3, EN2, ENPP6, EOMES, EPHA3, EPHA7, EPHB6, EPSTI1, ERN2, EVA1A, EYA1, FABP4, FABP7, FADS2, FAM110B, FAM13C, FAM180A, FAM9C, FAP, FAR1, FAS, FAT2, FAT4, FBN2, FBN3, FBXL7, FBXO2, FCGRT, FCN2, FEZ1, FGF5, FGFR3, FGG, FGL2, FHOD3, FIBIN, FILIP1L, FLRT2, FLRT3, FLT1, FLT3, FMO2, FN1, FNDC1, FNDC4, FOLR3, FOXA2, FOXC2, FOXE1, FOXF1, FOXI1, FOXI3, FOXL1, FOXQ1, FRMD7, FRMPD1, FSCN1, FST, FSTL1, GABRG3, GABRP, GALNT12, GALNT17, GAS1, GAS7, GASK1B, GCNT3, GDF15, GDF5, GFRA1, GGTA1, GHR, GJA1, GJA3, GJA5, GJC1, GLYATL1, GLYATL1B, GLYATL2, GLYATL3, GPC6, GPR15LG, GPR176, GPR26, GPR50, GPR87, GPX7, GRAMD1B, GREB1, GRIA2, GRIA3, GRID1, GRIK3, GRIN2A, GSDME, GSPT2, GSTM1, GSTM2, GYPC, HAS3, HEG1, HEPH, HEPHL1, HES2, HFM1, HGD, HIF3A, HLA-DRB5, HMCN1, HMX1, HNF1B, HOATZ, HORMAD1, HOXB13, HOXB8, HOXB9, HOXD13, HPGD, HPSE2, HR, HS3ST4, HSD17B2, HSFX1, HSPB3, HTR2B, HTR7, HTRA1, ID3, IFNK, IGFBP4, IGFBP6, IGFBP7, IGFL2, IGSF10, IKZF1, IL22RA2, IL27RA, IL2RG, INHBA, INKA1, INPP5D, IRAK3, IRX1, IRX2, IRX4, IRX6, ITGA4, ITGBL1, ITIH5, ITM2A, IVL, JAKMIP1, JAKMIP3, JAM3, JHY, KANK4, KATNAL1, KCNA2, KCNA5, KCNA7, KCND2, KCNF1, KCNH8, KCNJ5, KCNJ8, KCNK2, KCNMB1, KCNN2, KHDC1, KIF1A, KIRREL1, KLHL30, KLK13, KLK7, KNDC1, KRT1, KRT14, KRT17, KRT5, KRT6A, KRT6B, KRT6C, KRT74, KRT9, L1CAM, LAMA1, LAMA3, LAYN, LBP, LCE1C, LEF1, LGALS1, LGALS12, LGALS2, LGALS7, LGALS7B, LGI2, LHFPL6, LIPK, LMO3, LOXL2, LPL, LRIT2, LRP1, LRRC4C, LRRK2, LRTM2, LTBP2, LYNX1, LZTS1, MAFB, MAGEL2, MAPK4, MARCO, MEF2C, MFAP4, MFAP5, MFGE8, MICU3, MME, MMP19, MMP2, MMP3, MOB3B, MOGAT2, MPP1, MRGPRX3, MRGPRX4, MSLN, MSN, MSRB3, MT1E, MUC13, MUC16, MUC5AC, MXRA5, MYBPC1, MYO16, MYO3B, MYO7B, MYOM2, MYOM3, MYOZ1, NAALADL1, NALCN, NCAM2, NDN, NEFL, NEXN, NFAM1, NGFR, NHLH2, NID1, NIPAL4, NKX2-2, NKX2-5, NLGN1, NLRP1, NME5, NMU, NNMT, NOS1, NPY1R, NRCAM, NRG1, NRG2, NRG3, NRK, NSG1, NTF4, NTNG1, NUDT10, NUDT11, OBP2B, OLFM2, OLFM4, OLFML3, OPRL1, OR7A5, OTOGL, OTOP1, OVCH2, P2RX2, P2RY1, P3H2, PABPC4L, PADI1, PAGE3, PAK3, PAK5, PAMR1, PAX7, PCARE, PCBP3, PCDH11X, PCDH7, PCDHB10, PCDHB11, PCDHB12, PCDHB13, PCDHB14, PCDHB6, PCDHGA9, PCDHGB5, PCDHGB7, PCP4L1, PCYT1B, PDE1B, PDE3A, PDGFD, PDGFRA, PDPN, PDX1, PDZRN4, PGAP4, PGK2, PGLYRP2, PGLYRP3, PGLYRP4, PHYHIPL, PIEZO2, PIGR, PIK3CD, PKIA, PKP1, PLA2G7, PLAGL1, PLCH2, PLD5, PLXDC2, PMP22, PNLIPRP3, PNMA3, PNMA8A, POMC, POSTN, POU3F2, POU4F1, POU6F2, PPFIA4, PPP1R1A, PPP2R2B, PPP2R2C, PPP4R3C, PRKCB, PRKCQ, PROCR, PROS1, PSAPL1, PSG5, PSORS1C2, PTCHD4, PTGER2, PTHLH, PTPRE, PTPRH, PTPRN2, PTPRZ1, PTX4, PWWP3B, PYDC1, PYGO1, RAB7B, RAB9B, RAD51AP2, RANBP17, RASL10B, RASSF9, RBMS3, RGS4, RGS9, RHCG, RIC3, RIMS1, RIPK3, RNASE2, RNASE7, RNF150, RNF175, RNF180, RNF182, ROBO4, ROS1, RSPO4, RTN1, S100A2, S100A3, S100A7A, S100A8, SAA1, SAA2, SAMD7, SCAND3, SCD5, SCG2, SCGB3A1, SCN1A, SCN2B, SCN3B, SCN4B, SEC14L2, SELENOP, SEMA6D, SERPINB13, SERPINB2, SERPINB3, SERPINB7, SERPINE1, SERPING1, SFTPA2, SGCA, SHANK1, SHROOM4, SIRPA, SIRPB2, SLC10A6, SLC12A1, SLC16A10, SLC16A7, SLC1A6, SLC22A10, SLC22A3, SLC24A5, SLC26A7, SLC27A6, SLC28A2, SLC35F1, SLC35F3, SLC38A4, SLC38A5, SLC39A2, SLC47A1, SLC4A3, SLC5A8, SLC7A10, SLC7A13, SLC9A9, SLCO1A2, SLCO3A1, SLCO4C1, SLIT2, SLIT3, SLITRK1, SLITRK5, SLX1A, SMARCA1, SMIM10L2A, SNAI2, SNCA, SNPH, SNX7, SOAT2, SORCS2, SOSTDC1, SOX2, SOX8, SPARC, SPATA18, SPEG, SPINK6, SPMAP2L, SPMIP8, SPOCD1, SPRR2E, SPSB4, ST6GALNAC1, ST8SIA1, STUM, STXBP5L, SUGCT, SULF1, SULT1E1, SYNC, SYNE1, SYNPO, SYT13, SYT14, SYT3, TAS2R38, TBX18, TCF4, TCIM, TENM2, TENM4, TFAP2B, TFF1, TFPI2, TGFB1, TGFB1I1, TGM5, THBD, THBS2, TIMP3, TLL1, TLR2, TLX1, TMC5, TMEFF2, TMEM163, TMEM47, TMPRSS11B, TMPRSS11E, TMSB15A, TMSB15B, TMT1B, TMTC1, TNFAIP6, TNFSF11, TNFSF18, TNIP3, TNS1, TOX2, TP53TG3D, TP63, TRAM1L1, TRDN, TRIM55, TRIML2, TRMT9B, TRPC3, TSHZ2, TSHZ3, TSPYL5, TUB, TUBA1A, TUBA3E, TUBA4B, TUBB4A, TUBB6, TULP1, TYRP1, UBASH3B, UBE2QL1, UCN2, UGT2B11, UPK1A, UPK2, UPK3A, VANGL2, VCAN, VGLL3, VIM, VRTN, VSNL1, VWA5A, VWC2, WNT10A, WNT6, WNT7A, WSCD2, XYLT1, ZBED2, ZBTB8B, ZC4H2, ZEB2, ZFHX4, ZFR2, ZG16, ZIC1, ZIC4, ZNF208, ZNF214, ZNF215, ZNF334, ZNF454, ZNF516, ZNF521, ZNF730, ZNF835, ZNF883, ZSCAN23
Column: 13402_2022_758_MOESM6_ESM.csv--Unnamed_0
Caption: Supplementary file6 (CSV 89 KB)

Genes (828): A2M, AADAC, AARD, ABCA6, ABCA9, ABCB1, ABCC12, ABCC9, ABI3BP, ACADL, ACKR1, ACSM2A, ACTA2, ACTBL2, ACTL8, ACTN2, ADAD2, ADAM19, ADAM23, ADAMTS1, ADAMTSL3, ADAMTSL4, ADARB2, ADCY1, ADD2, ADGRF1, ADGRL3, ADH7, AFF2, AGR3, AGXT, AIPL1, AJAP1, AK5, AKR1B1, ALDH2, ALX4, AMPH, ANGPTL7, ANK2, ANKRD30A, ANKRD30B, ANKRD33, ANKRD65, ANO2, ANP32E, ANXA8, AOC1, AOX1, APLP1, APOBEC3B, APOE, AQP4, AQP9, AR, ARHGAP22, ARL10, ARMCX2, ARNT2, ARSF, ASB4, ASTN1, ASXL3, ATF6B, ATP2B2, ATP2B4, ATRNL1, AWAT2, AXL, B3GALT1, B3GNT6, B4GALNT4, BASP1, BBOX1, BCL11B, BEST3, BEX5, BICC1, BIN2, BMP2, BMP3, BMP5, BNC1, BOC, BPI, BPIFB2, BPIFB6, BRD2, BRINP3, C10orf67, C11orf87, C1QL1, C1QL2, C1QL4, C1QTNF1, C1QTNF2, C1R, C1S, C2orf66, C3, C3orf70, C5orf46, C8orf48, CA2, CABCOCO1, CACNA1E, CACNB4, CADM2, CADM3, CALD1, CAMK2B, CAPN6, CAPN8, CAPNS2, CARD18, CAV1, CAVIN1, CAVIN3, CAVIN4, CBFA2T3, CBLN2, CBR1, CCBE1, CCDC152, CCDC158, CCDC184, CCDC3, CCDC8, CCL2, CCND2, CD1D, CD22, CD34, CD36, CD40, CD70, CD79B, CD86, CDH11, CDH13, CDH16, CDHR1, CDKL2, CEACAM5, CELF2, CERKL, CES1, CES4A, CFAP161, CFB, CFTR, CGB7, CHI3L1, CHIC1, CHL1, CHODL, CHRNA9, CHST1, CHST10, CHST2, CLCA2, CLDN10, CLDN2, CLDN6, CLEC2B, CLEC4F, CLMP, CLXN, CNTNAP3, CNTNAP3B, CNTNAP5, COCH, COL11A1, COL12A1, COL17A1, COL1A2, COL22A1, COL23A1, COL4A1, COL4A3, COL4A4, COL4A5, COL4A6, COL5A1, COL5A3, COL6A1, COL6A2, COL7A1, COL8A1, COLEC11, CORO2B, COX7B2, CPA4, CRISP2, CRISP3, CRISPLD1, CRNN, CRYAB, CSMD3, CSPG4, CTRB2, CTTNBP2, CUX2, CX3CR1, CXCL11, CXCL14, CXCL2, CYBB, CYBRD1, CYFIP2, CYP24A1, CYP2E1, CYP2S1, CYRIA, CYS1, CYYR1, DACH2, DAPL1, DCD, DDIT4L, DDR1, DHRS9, DIRAS1, DKK3, DLC1, DLX1, DLX5, DLX6, DMD, DMRTA2, DNAI1, DNER, DOCK10, DOCK2, DPP4, DPYSL5, DSC3, DSG1, DSG3, DTNA, EBI3, ECRG4, EDA, EDA2R, EFEMP1, EGFL6, ELAPOR2, ELN, ELOVL4, EMILIN3, EN2, ENPP6, EOMES, EPHA3, EPHA7, EPHB6, EPSTI1, ERN2, EVA1A, EYA1, FABP4, FABP7, FADS2, FAM110B, FAM13C, FAM180A, FAM9C, FAP, FAR1, FAS, FAT2, FAT4, FBN2, FBN3, FBXL7, FBXO2, FCGRT, FCN2, FEZ1, FGF5, FGFR3, FGG, FGL2, FHOD3, FIBIN, FILIP1L, FLRT2, FLRT3, FLT1, FLT3, FMO2, FN1, FNDC1, FNDC4, FOLR3, FOXA2, FOXC2, FOXE1, FOXF1, FOXI1, FOXI3, FOXL1, FOXQ1, FRMD7, FRMPD1, FSCN1, FST, FSTL1, GABRG3, GABRP, GALNT12, GALNT17, GAS1, GAS7, GASK1B, GCNT3, GDF15, GDF5, GFRA1, GGTA1, GHR, GJA1, GJA3, GJA5, GJC1, GLYATL1, GLYATL1B, GLYATL2, GLYATL3, GPC6, GPR15LG, GPR176, GPR26, GPR50, GPR87, GPX7, GRAMD1B, GREB1, GRIA2, GRIA3, GRID1, GRIK3, GRIN2A, GSDME, GSPT2, GSTM1, GSTM2, GYPC, HAS3, HEG1, HEPH, HEPHL1, HES2, HFM1, HGD, HIF3A, HLA-C, HLA-DRB5, HMCN1, HMX1, HOATZ, HORMAD1, HOXB13, HOXB8, HOXB9, HOXD13, HPGD, HPSE2, HR, HS3ST4, HSD17B2, HSFX1, HSPA1A, HSPB3, HTR2B, HTR7, HTRA1, ID3, IFNK, IGFBP4, IGFBP6, IGFBP7, IGFL2, IGSF10, IKZF1, IL22RA2, IL27RA, IL2RG, INHBA, INKA1, INPP5D, IRAK3, IRX1, IRX2, IRX4, IRX6, ITGA4, ITGBL1, ITIH5, ITM2A, IVL, JAKMIP1, JAKMIP3, JAM3, JHY, KANK4, KATNAL1, KCNA2, KCNA5, KCNA7, KCND2, KCNF1, KCNH8, KCNJ5, KCNJ8, KCNK2, KCNMB1, KCNN2, KHDC1, KIF1A, KIFC1, KIRREL1, KLHL30, KLK13, KLK7, KNDC1, KRT1, KRT14, KRT17, KRT5, KRT6A, KRT6B, KRT6C, KRT74, KRT9, L1CAM, LAMA1, LAMA3, LAYN, LBP, LCE1C, LEF1, LGALS1, LGALS12, LGALS2, LGALS7, LGALS7B, LGI2, LHFPL6, LIPK, LMO3, LOXL2, LPL, LRIT2, LRP1, LRRC4C, LRRK2, LRTM2, LTBP2, LYNX1, LZTS1, MAFB, MAGEL2, MAPK4, MARCO, MEF2C, MFAP4, MFAP5, MFGE8, MICA, MICU3, MME, MMP19, MMP2, MMP3, MOB3B, MOGAT2, MPP1, MRGPRX3, MRGPRX4, MSLN, MSN, MSRB3, MT1E, MUC13, MUC16, MUC5AC, MXRA5, MYBPC1, MYO16, MYO3B, MYO7B, MYOM2, MYOM3, MYOZ1, NAALADL1, NALCN, NCAM2, NDN, NEXN, NFAM1, NGFR, NHLH2, NID1, NIPAL4, NKX2-2, NKX2-5, NLGN1, NLRP1, NME5, NMU, NNMT, NOS1, NPY1R, NRCAM, NRG1, NRG2, NRG3, NRK, NSG1, NTF4, NTNG1, NUDT10, NUDT11, OBP2B, OLFM2, OLFM4, OLFML3, OPRL1, OR7A5, OTOGL, OTOP1, OVCH2, P2RX2, P2RY1, P3H2, PABPC4L, PADI1, PAGE3, PAK3, PAK5, PAMR1, PAX7, PCARE, PCBP3, PCDH11X, PCDH7, PCDHB10, PCDHB11, PCDHB12, PCDHB13, PCDHB14, PCDHB6, PCDHGA9, PCDHGB7, PCP4L1, PCYT1B, PDE10A, PDE1B, PDE3A, PDGFD, PDGFRA, PDPN, PDX1, PDZRN4, PGAP4, PGK2, PGLYRP2, PGLYRP3, PGLYRP4, PHYHIPL, PIEZO2, PIGR, PIK3CD, PKIA, PKP1, PLA2G7, PLAGL1, PLCH2, PLD5, PLXDC2, PMP22, PNLIPRP3, PNMA3, PNMA8A, POMC, POSTN, POU3F2, POU4F1, POU6F2, PPFIA4, PPP1R11, PPP1R1A, PPP2R2B, PPP2R2C, PPP4R3C, PRKCB, PRKCQ, PROCR, PROS1, PSAPL1, PSG5, PSMB8, PSORS1C1, PSORS1C2, PTCHD4, PTGER2, PTHLH, PTPRE, PTPRH, PTPRN2, PTPRZ1, PTX4, PWWP3B, PYDC1, PYGO1, RAB9B, RAD51AP2, RANBP17, RASL10B, RASSF9, RBMS3, RGS4, RGS9, RHCG, RIC3, RIMS1, RIPK3, RNASE2, RNASE7, RNF150, RNF175, RNF180, RNF182, RNF39, ROBO4, ROS1, RSPO4, RTN1, S100A2, S100A3, S100A7A, S100A8, SAA1, SAA2, SAMD7, SCAND3, SCD5, SCG2, SCGB3A1, SCN1A, SCN2B, SCN3B, SCN4B, SEC14L2, SELENOP, SEMA6D, SERPINB13, SERPINB2, SERPINB3, SERPINB7, SERPINE1, SERPING1, SFTPA2, SGCA, SHANK1, SHROOM4, SIRPA, SIRPB2, SLC10A6, SLC12A1, SLC16A10, SLC16A7, SLC1A6, SLC22A10, SLC22A3, SLC24A5, SLC26A7, SLC27A6, SLC28A2, SLC35F1, SLC35F3, SLC38A4, SLC38A5, SLC39A2, SLC47A1, SLC4A3, SLC5A8, SLC7A10, SLC7A13, SLC9A9, SLCO1A2, SLCO3A1, SLCO4C1, SLIT2, SLIT3, SLITRK1, SLITRK5, SLX1A, SMARCA1, SNAI2, SNCA, SNPH, SNX7, SOAT2, SORCS2, SOSTDC1, SOX2, SOX8, SPARC, SPATA18, SPEG, SPINK6, SPMAP2L, SPMIP8, SPOCD1, SPRR2E, SPSB4, ST6GALNAC1, ST8SIA1, STUM, STXBP5L, SUGCT, SULF1, SULT1E1, SYNC, SYNE1, SYNPO, SYT13, SYT14, SYT3, TAP1, TAS2R38, TBX18, TCF4, TCIM, TENM2, TENM4, TFAP2B, TFF1, TFPI2, TGFB1, TGFB1I1, TGM5, THBD, THBS2, TIMP3, TLL1, TLR2, TLX1, TMC5, TMEFF2, TMEM163, TMEM47, TMPRSS11B, TMPRSS11E, TMSB15A, TMSB15B, TMT1B, TMTC1, TNFAIP6, TNFSF11, TNFSF18, TNIP3, TNS1, TOX2, TP53TG3D, TP63, TRAM1L1, TRDN, TRIM55, TRIML2, TRMT9B, TRPC3, TSHZ2, TSHZ3, TSPYL5, TTLL11, TUB, TUBA1A, TUBA3E, TUBA4B, TUBB, TUBB4A, TUBB6, TULP1, TYRP1, UBASH3B, UBE2QL1, UCN2, UGT2B11, UPK1A, UPK2, UPK3A, VANGL2, VCAN, VGLL3, VIM, VPS52, VRTN, VSNL1, VWA5A, VWC2, WNT10A, WNT6, WNT7A, WSCD2, XYLT1, ZBED2, ZBTB8B, ZC4H2, ZEB2, ZFHX4, ZFR2, ZG16, ZIC1, ZIC4, ZNF208, ZNF214, ZNF215, ZNF334, ZNF454, ZNF516, ZNF521, ZNF730, ZNF835, ZNF883, ZSCAN23
Column: 13402_2022_758_MOESM6_ESM.csv--gene_name
Caption: Supplementary file6 (CSV 89 KB)

Genes (1828): A2M, A2ML1, A4GALT, AARD, ABCA13, ABCA4, ABCA7, ABCC11, ABCC2, ABCC3, ABCC5, ABCC8, ABCG1, ABCG2, ABHD12B, ABHD14A, ABHD6, ABLIM3, ACKR2, ACKR3, ACOT7, ACRBP, ACSBG1, ACSL5, ACSM3, ACSS3, ACTA2, ACTG2, ACY3, ADA2, ADAMTS1, ADAMTS17, ADAMTS2, ADAMTS7, ADAMTS9, ADAMTSL3, ADAMTSL4, ADAMTSL5, ADCY1, ADCY2, ADCY5, ADD2, ADGRB1, ADGRB2, ADGRD1, ADGRE2, ADGRF1, ADGRF5, ADH1C, ADHFE1, ADRA2C, ADRB1, AEBP1, AFAP1L2, AFF3, AGR3, AGTRAP, AGXT, AHNAK2, AIF1L, AIFM3, AJAP1, AK7, AKNA, AKR1B1, AKR1B10, AKR1C1, AKR1C2, AKR7A3, ALDH1A1, ALDH1L1, ALDH1L2, ALDH2, ALDH3A1, ALDH3B1, ALDH3B2, ALDH8A1, ALOX15, ALOX15B, ALPL, ALS2CL, ALX4, AMH, AMPD3, ANGPTL4, ANGPTL7, ANK2, ANKRD22, ANKRD35, ANKRD36C, ANKRD37, ANKRD65, ANKS1B, ANO1, ANO3, ANO7, ANP32E, ANPEP, ANTXR1, ANXA1, ANXA8, ANXA8L1, AOC1, AP3B2, APBB1, APCDD1, APOB, APOBEC3C, APOD, APOE, APOL1, APOO, AQP1, AQP3, AQP5, AR, ARC, AREG, ARG2, ARHGAP22, ARHGAP23, ARHGAP26, ARHGAP29, ARHGAP31, ARHGAP4, ARHGAP40, ARHGAP44, ARHGAP8, ARHGDIG, ARHGEF19, ARHGEF2, ARHGEF25, ARHGEF38, ARHGEF6, ARID5A, ARL10, ARMCX1, ARNT2, ARSJ, ART3, ASIC3, ASPNAT, ASPRV1, ASTN2, ATF3, ATG5, ATG9B, ATOH8, ATP10B, ATP13A4, ATP13A5, ATP1A3, ATP2A3, ATP6V1B1, ATP7B, ATP8A1, ATP8B2, ATP8B4, AURKB, AVIL, AVPI1, B3GALNT1, B3GAT1, B3GNT6, B4GALNT2, B4GALNT3, B4GALNT4, BACH1, BAIAP3, BAMBI, BARX2, BASP1, BATF, BCAR3, BCAS1, BCAT1, BCKDHB, BCL11A, BCL11B, BEND7, BFSP1, BGN, BHLHE41, BICC1, BIN2, BIRC3, BMP3, BMP4, BMP7, BMPER, BMPR1B, BNC1, BNIPL, BOC, BPIFA1, BPIFB1, BPIFB2, BRCA1, BRINP3, BRSK1, BRSK2, BSN, BST2, BTN2A2, C11orf86, C14orf132, C1QL3, C1QL4, C1QTNF1, C1R, C20orf204, C22orf23, C2CD4A, C2orf72, C3, C5orf34, C5orf46, CA12, CA2, CA8, CA9, CABP4, CABP7, CACNA1B, CACNA1C, CACNA1H, CACNA1I, CACNA2D1, CACNG4, CADM1, CADPS2, CALML5, CALN1, CAMK2B, CAMKK1, CAPN13, CAPN6, CAPN8, CAPN9, CARD16, CARD9, CARMIL2, CASP10, CASP14, CASP4, CATSPERG, CAV1, CAVIN1, CAVIN3, CBR1, CBS, CCDC136, CCDC17, CCDC3, CCDC69, CCDC74A, CCDC78, CCDC8, CCL20, CCL22, CCL28, CCN2, CCN3, CCND2, CCNJL, CCR7, CCT6B, CD109, CD14, CD163L1, CD200, CD22, CD24, CD36, CD55, CD74, CD83, CD96, CD99L2, CDCP1, CDH11, CDH13, CDH17, CDH2, CDH26, CDH3, CDHR1, CDK12, CDKAL1, CDKN2B, CDO1, CDYL2, CEACAM1, CEACAM5, CEACAM6, CEBPA, CECR2, CEL, CELF2, CELSR3, CEMIP, CEP15, CEP44, CES1, CES3, CES4A, CFAP70, CFH, CFTR, CGAS, CGREF1, CHAD, CHADL, CHD5, CHD9NB, CHGB, CHI3L1, CHI3L2, CHIC2, CHN1, CHPF, CHRM3, CHRNB1, CHRNB2, CHST1, CHST10, CHST11, CHST2, CHST9, CIART, CIMAP1B, CITED4, CLCA2, CLCA4, CLDN1, CLDN10, CLDN3, CLDN8, CLDN9, CLEC11A, CLGN, CLIC3, CLIC6, CLIP4, CLU, CMIP, CMPK2, CMTM3, CMYA5, CNN1, CNN3, CNTFR, CNTN1, COL10A1, COL11A1, COL12A1, COL16A1, COL17A1, COL1A1, COL1A2, COL22A1, COL26A1, COL27A1, COL28A1, COL2A1, COL3A1, COL4A1, COL4A2, COL4A5, COL4A6, COL5A1, COL5A2, COL5A3, COL6A1, COL6A2, COL7A1, COL8A1, COL8A2, COL9A1, COL9A2, COL9A3, COLEC12, COTL1, COXFA4L2, COXFA4L3, CP, CPA4, CPAMD8, CPE, CPLX1, CPM, CPNE7, CPNE8, CPQ, CPS1, CPVL, CRABP1, CRACD, CREB3L1, CRISP3, CRISPLD1, CRLF1, CRNN, CRTAC1, CRYAB, CRYBG1, CRYM, CSAG1, CSGALNACT1, CSPG4, CSRP2, CST2, CST3, CST5, CSTA, CT83, CTH, CTHRC1, CTSS, CTXN1, CUEDC1, CXCL1, CXCL11, CXCL14, CXCL16, CXCL17, CXCL2, CXCL8, CXCR4, CYB5R2, CYBA, CYBRD1, CYFIP2, CYP1A1, CYP26B1, CYP27A1, CYP2S1, CYP4F11, CYP4F12, CYP4X1, CYP4Z1, CYRIA, DAB2, DACT2, DAPK2, DCBLD2, DCD, DCHS1, DDR2, DDX3Y, DEFB1, DEGS2, DENND2A, DHRS2, DHRS3, DHRS9, DIO1, DIRAS1, DIRAS3, DISP2, DKK1, DKK3, DLG4, DLK1, DLX1, DLX2, DLX3, DLX5, DMBT1, DNAH2, DNAH5, DNAJC22, DNALI1, DNER, DOC2A, DOCK11, DOCK3, DOCK8, DOK7, DPY19L2, DPYD, DPYSL3, DPYSL5, DRC11, DSC2, DSC3, DSCC1, DSG3, DTNA, DTX1, DUOX2, DUSP1, DUSP10, DUSP4, DUSP5, DUSP6, DYNC1I1, DYSF, EBF3, ECEL1, ECM1, EDA2R, EDARADD, EDIL3, EDN1, EDN2, EDNRB, EEF1A2, EEIG1, EFEMP1, EFEMP2, EFHD1, EFNB3, EFR3B, EGF, EGFL7, EGLN3, EGR2, EGR3, EHD2, EHD3, ELAPOR1, ELAPOR2, ELF5, ELMO1, ELN, EMID1, EMILIN3, EMP1, EMP3, EN1, ENO2, ENO3, ENPEP, ENTPD2, ENTPD5, ENTPD8, ENTREP1, EPB41L2, EPB41L3, EPDR1, EPHA10, EPHA2, EPHA4, EPHA7, EPHB1, EPHB2, EPHB3, EPHX2, EPHX3, ERBB2, ERBB4, ERN2, ERP27, ERV3-1, ERVH48-1, ERVMER34-1, ESAM, ESPL1, ESR1, ESYT3, ETS1, ETS2, ETV5, EVA1C, EXTL1, EYA2, F2R, FA2H, FABP4, FABP7, FADS2, FAM107A, FAM110B, FAM171A1, FAM171A2, FAM178B, FAM20C, FAM222A, FAM3D, FAM43A, FAM9C, FAR2, FAS, FAT2, FBLIM1, FBLN1, FBN1, FBN2, FBN3, FBP1, FBXL16, FBXO17, FBXO2, FBXO32, FBXO8, FCGBP, FCGRT, FDCSP, FERMT1, FERMT2, FEZ1, FGF7, FGFBP1, FGFBP2, FGFR1, FGFR2, FGFR3, FGFR4, FHDC1, FHL1, FHOD3, FIBCD1, FIP1L1, FJX1, FKBP10, FKBP11, FKBP2, FLNC, FLRT2, FLRT3, FMO2, FMO5, FMOD, FN1, FNDC1, FNDC10, FNDC4, FOLR1, FOS, FOSB, FOXA3, FOXC1, FOXJ1, FOXO3, FOXQ1, FRAS1, FRMD3, FRMD4A, FRMD6, FRMD8, FRMPD3, FRY, FRZB, FST, FSTL1, FSTL3, FSTL4, FTH1, FUT3, FUT6, FXYD3, FXYD6, FYB1, FZD10, FZD7, FZD8, FZD9, G0S2, GAB2, GABRA3, GABRB3, GABRE, GABRP, GADD45G, GAL, GALM, GALNT10, GALNT12, GALNT14, GALNT5, GALNT6, GAREM2, GAS1, GAS6, GAS7, GASK1A, GASK1B, GATA2, GATA3, GBP1, GCNT1, GCNT3, GDF15, GEM, GFPT1, GFRA3, GGT1, GHR, GJA1, GJB1, GJB2, GJB6, GLDC, GLDN, GLIPR2, GLIS3, GLP1R, GLUL, GLYATL2, GM2A, GNA15, GNAO1, GNAZ, GNG2, GNG4, GNG7, GNLY, GOLGA7B, GPC1, GPC2, GPC3, GPC4, GPC6, GPCPD1, GPM6B, GPNMB, GPR12, GPR160, GPR176, GPR27, GPR37, GPR87, GPRC5A, GPRC5B, GPRC5C, GPRIN1, GPX2, GPX3, GPX7, GRAMD1B, GRB7, GREP1, GRIK3, GRIN1, GRIN2C, GRIN2D, GSDMA, GSDMB, GSDMC, GSDME, GSPT2, GSTM2, GSTM3, GTPBP2, GULP1, GYPC, H1-2, H2BC12, H4C9, HAGHL, HAL, HAPLN1, HAPLN3, HAS2, HAS3, HBEGF, HCAR1, HCAR2, HCLS1, HCN2, HEG1, HEPH, HERC6, HEY1, HHIPL2, HIF3A, HK2, HLA-A, HLA-B, HLA-C, HLF, HMCN1, HMCN2, HMGCS1, HMGCS2, HMOX1, HOXA11, HOXA13, HOXA3, HOXA9, HOXB13, HOXB2, HOXB3, HOXB4, HOXB5, HOXB6, HOXB8, HOXB9, HOXC11, HOXC12, HOXC4, HOXD13, HPDL, HPGD, HPN, HR, HRCT1, HRK, HS3ST1, HS3ST3B1, HS6ST2, HSD17B11, HSD17B2, HSD3B7, HSH2D, HSPA12A, HSPA2, HSPA4L, HSPB6, HSPB8, HSPG2, HTN3, HTRA1, HUNK, HYAL1, ICAM1, ICAM5, ID1, ID3, ID4, IFI27, IFI6, IFIT1, IFITM1, IFITM10, IFITM2, IGDCC4, IGF2, IGF2BP3, IGFBP3, IGFBP4, IGFBP5, IGFBP6, IGFBP7, IGSF9B, IKZF3, IL11RA, IL12RB2, IL17RB, IL17RD, IL18, IL1A, IL1RN, IL20RB, IL2RG, IL6, IL6R, INA, INHBA, INPP5D, INSM1, IP6K3, IPCEF1, IQCN, IQGAP3, IRAK2, IRAK3, IRS2, IRX1, IRX4, IRX6, ISG15, ISM1, ITGA10, ITGA7, ITGA9, ITGB2, ITGB6, ITM2A, ITPRID1, IYD, JADE2, JAM3, JPH3, KALRN, KANK4, KCNC3, KCND1, KCNH2, KCNH8, KCNIP3, KCNJ18, KCNK3, KCNK5, KCNMA1, KCNMB1, KCNQ1, KCNS3, KCP, KCTD12, KDELR3, KDR, KIAA0319, KIAA1755, KIF12, KIF16B, KIF1A, KIF21B, KIF26A, KIF3C, KIRREL1, KIT, KITLG, KLF12, KLF2, KLF4, KLHDC8A, KLK11, KLK5, KREMEN2, KRT10, KRT13, KRT14, KRT15, KRT16, KRT17, KRT4, KRT5, KRT6A, KRT75, KRT81, KRT86, KRTCAP3, KSR1, KSR2, KYNU, L1CAM, L1TD1, L3MBTL4, LAMA1, LAMA2, LAMA3, LAMA4, LAMB1, LAMC2, LAMP3, LARP6, LBHD1, LCN2, LCP1, LDHD, LDLRAD4, LEF1, LEFTY1, LFNG, LGALS1, LGALS3BP, LGALS7, LGALS7B, LGALS9, LGI2, LGR6, LHFPL2, LHFPL4, LHX6, LHX8, LIF, LIFR, LIMD2, LIMS2, LINGO1, LIPH, LIX1L, LMO3, LMO4, LMX1B, LNX1, LOC102724428, LOC122539214, LONRF2, LOX, LOXL1, LOXL2, LOXL4, LPAR1, LRG1, LRP2, LRP4, LRRC31, LRRC8C, LRRN1, LSP1, LTBP2, LTF, LUM, LXN, LY6D, LY6K, LYNX1, LYPD3, M1AP, MAFB, MAFF, MAFK, MAGEA12, MAGEA3, MAGEA6, MAGEC1, MAMDC2, MAMLD1, MAN1A1, MANEAL, MAOA, MAP10, MAP1B, MAP2, MAPK12, MAPK4, MAST4, MATN2, MBOAT1, MCOLN3, MCTP1, MCUB, MDFI, MDM2, ME1, ME3, MECOM, MED24, MEF2C, MEGF9, MEIS3, MELTF, MERTK, MESP1, MFAP2, MFAP3L, MFAP4, MFAP5, MFGE8, MFSD2A, MFSD6L, MGAT3, MGP, MIEN1, MISP3, MITF, MLC1, MLKL, MLPH, MMP2, MMP7, MN1, MOB3B, MOGAT2, MPP2, MPPED2, MRAS, MRC2, MREG, MRPS28, MS4A15, MSLN, MSMB, MSRB3, MST1R, MT1E, MT1X, MTARC1, MTCL1, MUC13, MUC15, MUC16, MUC19, MUC2, MUC5AC, MUC5B, MUC6, MUC7, MUCL1, MX1, MX2, MXRA5, MYB, MYBL1, MYBPC1, MYCN, MYDGF, MYEOV, MYL9, MYLK, MYO7B, MYOC, N4BP2L1, NAAA, NABP1, NALF2, NAV2, NCKAP5, NCMAP, NCR3LG1, NDN, NDRG2, NEFH, NEO1, NES, NEURL1, NEUROD2, NFASC, NFATC1, NFATC4, NFIB, NFIX, NGFR, NHS, NIBAN1, NID1, NID2, NIM1K, NIPAL4, NKD1, NKX2-3, NLRC5, NMB, NMNAT3, NMU, NNMT, NNT, NOS3, NPC1L1, NPNT, NPR2, NPR3, NPTXR, NPW, NPY1R, NR1D1, NR2F2, NR4A1, NR4A2, NRCAM, NREP, NRG2, NRIP1, NRK, NRP1, NRP2, NRTN, NRXN2, NSG1, NSG2, NT5E, NTF4, NTRK2, NTRK3, NUAK1, NXPH4, OBP2B, ODC1, OGFRL1, OLFM2, OLFM4, OLFML2A, OLFML2B, OLFML3, ONECUT2, ORMDL3, OSBP2, OSMR, OSR1, OSR2, OSTM1, OTOP3, OTUD1, P2RY2, P3H2, P3H3, P4HB, PABPC1, PABPC1L, PACSIN1, PADI1, PAEP, PAG1, PAIP1, PALM, PALMD, PAQR5, PAQR8, PARM1, PAX1, PAX9, PBK, PCBP3, PCDH7, PCDHB14, PCED1B, PCSK1N, PCSK9, PDE10A, PDE1C, PDE3B, PDE4B, PDE6B, PDE9A, PDGFA, PDGFB, PDGFC, PDGFRA, PDIA2, PDK4, PDLIM3, PDLIM4, PDPN, PDZD4, PDZK1IP1, PDZRN3, PECAM1, PEG3, PELI2, PER1, PGAP3, PGAP4, PGBD5, PGCKA1, PGGHG, PHLDA1, PHLDB1, PHLDB2, PI15, PI3, PIEZO2, PIGR, PIM1, PIP, PIP5K1B, PITX2, PKDCC, PKIA, PKIB, PKP1, PLA2G4A, PLA2G4F, PLA2G7, PLAAT1, PLAAT3, PLAAT4, PLAC8, PLAG1, PLAT, PLAU, PLBD1, PLCE1, PLCH1, PLCL1, PLD1, PLEKHA4, PLEKHG1, PLEKHG2, PLEKHG4B, PLEKHH1, PLEKHH2, PLEKHO1, PLEKHO2, PLEKHS1, PLIN1, PLIN2, PLIN4, PLIN5, PLK2, PLOD1, PLPPR3, PLTP, PLXDC1, PLXDC2, PMP22, PNCK, PNLDC1, PNLIPRP3, PNMA3, PNMA5, PNMA8A, PNMT, PNPLA7, PON3, POPDC1, POSTN, PPARG, PPARGC1A, PPM1E, PPP1R14A, PPP1R15A, PPP1R1A, PPP1R1B, PPP1R3C, PPP2R2C, PPP3CA, PRDM11, PRDM8, PRELP, PREP, PREX1, PRICKLE1, PRKCA, PRKN, PROCA1, PRODH, PROM1, PROM2, PROS1, PRR15, PRRT4, PRRX2, PRSS21, PRSS22, PRSS23, PSAPL1, PSCA, PSMD3, PSTPIP2, PTAFR, PTCHD1, PTGER4, PTGES, PTGS1, PTGS2, PTH2R, PTHLH, PTP4A1, PTPRD, PTPRH, PTPRN2, PTPRT, PTPRZ1, PTX3, PXDN, PYCARD, PYGO1, QPCT, QPRT, QRSL1, RAB11FIP1, RAB31, RAB38, RAB3IL1, RAB7B, RAET1G, RAMP1, RANBP2, RAP1GAP, RAPGEF3, RAPGEF4, RAPGEFL1, RARRES1, RARRES2, RASD1, RASD2, RASGEF1B, RASGRP1, RASGRP3, RASL11A, RASL12, RASSF10, RASSF2, RASSF4, RBCK1, RBM20, RBMS3, RBP1, RBP3, RBPMS, RCAN1, RCN3, RDH10, REEP2, RELL1, RET, RFLNB, RFTN1, RGCC, RGL1, RGL3, RGMA, RGS5, RHCG, RHOU, RIC3, RIMS2, RIMS4, RINL, RIPOR3, RNASE1, RNASE7, RND2, RNF125, RNF150, ROBO1, ROBO3, ROPN1B, ROR1, ROR2, RPS4Y1, RSAD2, RTN4RL1, RUNX3, RYR1, RYR2, RYR3, S100A16, S100A2, S100A4, S100A6, S100A8, S100A9, S100P, S1PR3, SAA1, SAA2, SACK1A, SALL4, SAMD4A, SAMD5, SAMD9L, SBK1, SBSPON, SCARA3, SCD5, SCEL, SCGB1D1, SCGB1D2, SCGB2A1, SCGB2A2, SCGB3A1, SCIN, SCN2A, SCN8A, SCNN1A, SCNN1B, SCNN1G, SCRG1, SCUBE3, SDC2, SDCBP2, SDF2L1, SDK1, SDK2, SDR16C5, SEC11C, SEC63, SECTM1, SELENOM, SELENOP, SEMA3B, SEMA3F, SEMA3G, SEMA5A, SEMA6A, SEMA6D, SEPTIN11, SEPTIN3, SEPTIN4, SEPTIN5, SEPTIN6, SERHL2, SERPINB11, SERPINB13, SERPINB3, SERPINB4, SERPINB7, SERPINB8, SERPINB9, SERPINE1, SERPINE2, SERPINF1, SERPING1, SERPINI1, SERTAD4, SETBP1, SFMBT2, SFRP1, SFTPA2, SGK1, SGK2, SGSM1, SH2B2, SH2D4A, SH3RF3, SH3TC2, SHC2, SHC4, SHF, SHLD1, SHOX2, SHROOM4, SIAE, SIK1, SIM2, SIRPA, SIX3, SKAP1, SLC12A2, SLC12A7, SLC13A3, SLC16A14, SLC16A3, SLC16A7, SLC17A9, SLC1A1, SLC1A3, SLC20A1, SLC22A15, SLC22A17, SLC24A3, SLC25A27, SLC26A2, SLC26A9, SLC27A2, SLC27A6, SLC28A2, SLC29A1, SLC29A4, SLC2A12, SLC34A2, SLC35F3, SLC37A2, SLC3A1, SLC40A1, SLC43A1, SLC49A3, SLC4A8, SLC51A, SLC5A1, SLC5A12, SLC5A8, SLC60A1, SLC6A14, SLC6A15, SLC6A17, SLC6A20, SLC7A11, SLC7A2, SLC7A5, SLC7A8, SLC9A2, SLCO1A2, SLFN11, SLIT1, SLIT3, SLITRK6, SLPI, SMARCA1, SMIM10L2A, SMO, SMOC1, SMOC2, SMOX, SMPD3, SMYD1, SNAI2, SNCA, SNCG, SNORC, SNX10, SNX18, SNX22, SOBP, SOCS3, SOD3, SORBS1, SORCS2, SOSTDC1, SOWAHB, SOX11, SOX15, SOX2, SOX6, SOX7, SOX8, SP6, SPAG4, SPANXB1, SPARC, SPARCL1, SPATA18, SPCS1, SPEG, SPHK1, SPIRE1, SPMIP1, SPNS2, SPOCK1, SPOCK2, SPON2, SPRR1A, SPRR3, SPRY2, SPRY4, SPSB1, SPTBN5, SPTSSB, SPX, SRD5A3, SRMS, SRPX2, SSR4, ST3GAL5, ST6GAL1, ST6GALNAC1, ST8SIA1, STAC2, STARD3, STATH, STC1, STC2, STEAP1, STEAP4, STK31, STK39, STMN1, STMN3, STOM, STON1, STRA6, STRIP2, STUM, SULF2, SULT1E1, SULT2B1, SUSD5, SYCP2, SYNE3, SYNM, SYNPO, SYNPO2, SYNRG, SYP, SYT12, SYT13, SYT8, SYTL2, SYTL3, TAFA5, TAGLN, TBC1D2, TBX18, TBX3, TCAP, TCEAL3, TCF4, TCF7, TCF7L1, TCIM, TCN1, TCN2, TDP2, TDRD1, TDRD12, TDRD6, TDRP, TENM1, TENM2, TENM4, TENT5B, TENT5C, TESC, TF, TFAP2B, TFAP2C, TFAP2E, TFCP2L1, TFF1, TFF3, TFPI, TGFB1, TGFB1I1, TGFB2, TGFB3, TGFBI, TGFBR3, TGM1, TGM2, THBD, THBS1, THBS2, THEM5, THEMIS2, THRA, THRB, THSD1, THSD4, TIMP2, TLE4, TLN2, TLR2, TLX1, TM4SF18, TMC5, TMCC2, TMEM108, TMEM178B, TMEM213, TMEM238L, TMEM267, TMEM38A, TMEM45A, TMEM47, TMEM63C, TMEM86A, TMEM98, TMOD2, TMPRSS2, TMPRSS3, TMTC1, TNC, TNFAIP2, TNFAIP3, TNFRSF11B, TNFRSF18, TNFRSF19, TNFRSF1B, TNFRSF21, TNFSF15, TNFSF9, TNIK, TNNC1, TNNI2, TNNT1, TNS1, TNS4, TOR4A, TOX2, TP63, TP73, TPCN2, TPD52, TPM1, TPM2, TPPP, TPPP3, TPST2, TRAF3IP3, TRERF1, TRIB3, TRIL, TRIM22, TRIM36, TRIM9, TRNP1, TRO, TRPV4, TRPV6, TSHZ2, TSPAN1, TSPAN18, TSPAN8, TSPYL5, TTC6, TTLL4, TUB, TUBA1A, TUBB2B, TUNAR, TYRO3, UBXN10, UCHL1, UCN2, ULBP1, ULBP2, UMODL1, UNC13A, UPK3A, UPK3B, UPP1, USH1G, UST, VAMP5, VASH1, VAV1, VAX2, VCAN, VGF, VIM, VIT, VMO1, VNN1, VSIG2, VSIR, VTCN1, VWA2, VWCE, VWF, WDR86, WFDC2, WIPF1, WNK4, WNT10A, WNT11, WNT2B, WNT5A, WNT5B, XAF1, XAGE2, XYLT1, YPEL1, ZBTB10, ZBTB16, ZBTB35, ZBTB46, ZC3H12A, ZC3H12C, ZDHHC11B, ZFP36, ZFP36L1, ZFTA, ZG16B, ZMYND15, ZNF165, ZNF333, ZNF334, ZNF385C, ZNF467, ZNF469, ZNF484, ZNF516, ZNF521, ZNF552, ZNF662, ZNF677, ZNF704, ZNF750, ZNF83, ZNF841, ZNF844, ZNF853, ZP2, ZYG11A
Column: 13402_2022_758_MOESM5_ESM.xlsx-220817_heatmap_estimate_counts-ENSEMBL_GENE_ID
Caption: of animal species-specific mitochondrial DNA sequences [19] using the primers listed in Supplementary Table **S3**  Supplementary file5 (XLSX 913 KB)

Paper: PMC10060313 (part 1 of 2)
